Paper: PMC2964532
Source: Rummagene, which extracts columns of genes from supplementary tables. Genes are given as human symbols even where the study used another organism, and not in the table's order.

Column: 1471-2350-11-141.nxml--Gene
Caption: a custom-made Applied Biosystems SNPlex panel. Due to low call rates, two SNPs, rs7775752 (**4**)  Genotype associations (P < 0.05) among subgroups under different modes of inheritanceEP300TFAP2ACARM1CITED2CREBBP
Genes (5): CITED2, CARM1, EP300, TFAP2A, CREBBP
